Paper: PMC9373994
Gene lists read by software from the paper's tables and supplementary files (Rummagene). Names were converted to human gene symbols, whatever the organism studied; row order is not kept.

Column: jir-15-4527.nxml--Haplotype
Genes (9): DOCK11, FBN2, FLVCR2, GAA, GCG, IL13, IL13RA2, MPG, PCYT1A
